Paper: PMC3523179
Source: Rummagene, which extracts columns of genes from supplementary tables. Genes are given as human symbols even where the study used another organism, and not in the table's order.

Column: v1.xml-Table_2-Target_gene
Genes (19): ADCY1, AP1AR, BAZ2A, BMPR2, CTDSPL, FZD8, HOXA1, ICMT, INSM1, KBTBD8, MBNL1, MTOR, PPFIA3, SLC44A1, SMARCA5, SMARCD1, TRIB1, TTC39A, ZZEF1
